Paper: PMC4875690
Gene lists read by software from the paper's tables and supplementary files (Rummagene). Names were converted to human gene symbols, whatever the organism studied; row order is not kept.

Column: 12864_2016_2702_MOESM5_ESM.xls-Table_S5-Unnamed_3
Genes (14): BTN1A1 GIMAP7 ZNF420 DGAT2 OR8B3 OR7C2 GIMAP5 OR4C46 TAAR8 S1PR2 LALBA BTF3 MT-ND4L ZNF280B

Column: 12864_2016_2702_MOESM10_ESM.xls-Table_S8-Unnamed_8
Genes (61): MIOX NCAPH2 NTN5 KLHDC7B IZUMO1 HSD17B14 CA11 SPHK2 OR2H2 KCNJ14 SPACA4 DBP RIPK1 MIER1 KDELR1 MAMSTR MOGAT2 LMF2 CYTH2 SACK1E SHANK3 PLEKHA4 CPT1B ZFAT SVOPL CIITA BAX GRWD1 OR8B3 GALNT8 MAPK8IP2 KLF6 RUVBL2 SULT2B1 AKR1C3 CHKB OR2W1 PPP1R15A CHRM3 BCAT2 SHH PTTG1 RPL18 SYNGR4 TULP2 DHDH FGF21 LMTK3 MT-ND1 FTL FUT2 LHB SCO2 MSH4 ARSA OR12D2 GYS1 NUCB1 FUT1 MT-ND4L CLEC16A
